Paper: PMC11201888
Source: Rummagene, which extracts columns of genes from supplementary tables. Genes are given as human symbols even where the study used another organism, and not in the table's order.

Column: biomimetics-09-00341.nxml-Table_1-Function; biomimetics-09-00341.nxml-Table_3-CEC2019; biomimetics-09-00341.nxml-Table_4-CEC2019
Genes (8): F9, F10, F3, F5, ATP5PF, F7, F8, F2
